Paper: PMC12582807
Source: Rummagene, which extracts columns of genes from supplementary tables. Genes are given as human symbols even where the study used another organism, and not in the table's order.

Column: medi-104-e45525-s001.xls-Table_S5-Supplementary_Table_5_DEGs_in_PSC
Genes (335): AARS1, ABCA1, ABCB1, ABLIM1, ACSL1, ADGRG1, ADGRL1, ADHFE1, ADM, AK5, AKAP1, AKR1B1, ALPL, ANKRD22, ANXA3, APBA2, APBB1, APEX1, AQP9, ARG1, ARK2C, ARL1, ARL10, ARL4C, ASF1A, ATP6V0E2, B4GAT1, BACH2, BCAS4, BCAT1, BCL11B, BCL2A1, BCL6, BCL9L, BEX2, BIN1, BMX, BPGM, BTN3A2, BUD23, C3AR1, C8orf33, CA1, CAMK4, CARD11, CCDC102A, CCDC92, CCR5, CCR7, CD160, CD177, CD2, CD247, CD248, CD27, CD320, CD3D, CD3E, CD3G, CD40LG, CD5, CD6, CD7, CD8A, CD96, CDR2, CENPV, CEP78, CHI3L2, CIB2, CLEC4D, CLIC3, CLYBL, CR1, CREG1, CRIP2, CTSW, CXCR3, CYSTM1, DDX51, DFFA, DHRS3, DNAAF11, DOCK10, DSC2, DTD2, DYRK2, ECHDC3, EEF2KMT, EEIG1, ELANE, ENO2, EOMES, EPHX2, ERG28, ETS1, EVL, EXOSC6, F5, FAM171A1, FBL, FBLN5, FCMR, FCRL6, FGFBP2, FHIT, GADD45A, GATA3, GCA, GEMIN4, GGT7, GIMAP5, GNLY, GPR18, GPR84, GPRASP1, GRAP, GRB10, GRWD1, GYPB, GZMA, GZMB, GZMH, GZMK, GZMM, H2AC11, HBD, HMGB2, IFFO2, IFI27, IFIT1B, IFITM3, IGIP, IGSF8, IL11RA, IL1R2, IL27, IL2RB, IL32, IL7R, IMP3, IRAK3, ITGB7, ITK, JADE2, KCNJ15, KLF12, KLHL17, KLHL2, KLRB1, KLRC1, KLRD1, KLRF1, KLRG1, KREMEN1, LAX1, LBH, LCK, LDHB, LDLRAP1, LEF1, LGALS9B, LGR6, LIMA1, LIPE, LMNB1, LRRN3, LTBP3, LTK, LY96, MAGED1, MAGEH1, MAP4K1, MATK, MCEMP1, MCM3, METTL1, METTL26, METTL2B, MFGE8, MGAM, MMP8, MMP9, MNAT1, MRPL12, MYBL1, NAB2, NCALD, NCAM1, NCR3, NDRG2, NDUFAF4, NELL2, NFATC2, NIPAL3, NKG7, NMT2, NMUR1, NOG, NPTXR, NR3C2, NRN1, NUP188, OLAH, OSBP2, PAFAH1B3, PAGE2, PAQR8, PARD6A, PATZ1, PCBP4, PCED1B, PDK4, PDZD4, PEBP1, PEX16, PFKFB3, PGLYRP1, PIK3IP1, PLBD1, PLCG1, PLD4, PLEKHA1, PLEKHB1, PLSCR1, PLXDC1, POLD2, PPAN, PRF1, PRKCQ, PRSS23, PTGDS, PTPRCAP, PYHIN1, RASGRF2, RBMX, RCAN3, RDH14, REEP6, ROBO3, ROPN1L, RORA, RUNX3, S100A12, S100A8, S100P, S1PR5, SAC3D1, SAMD1, SAMD10, SAMD3, SBK1, SEMA4C, SESN1, SF3A2, SH2D1A, SH2D1B, SH2D2A, SH3YL1, SHISAL2A, SIRPG, SIT1, SKAP1, SLAMF1, SLC22A4, SLC26A8, SLC29A2, SLC2A4RG, SLC41A1, SLC4A10, SNPH, SNRPN, SOCS3, SOFU1, SOX12, SPDL1, SPIB, SPINK2, SPN, SPNS3, SPOCK2, SPON2, SSRP1, STAT4, SULT1B1, SUMF2, SUSD3, SYTL2, TAS2R30, TBC1D4, TCEA3, TCF7, TESPA1, TGFBR3, THAP7, THEMIS, TIMM10B, TIMM9, TLR5, TMEM158, TMEM204, TMEM223, TMEM263, TMEM97, TMIGD2, TNFAIP6, TNFRSF18, TNFRSF25, TRABD2A, TRAM2, TRIB2, TSEN54, TSHZ2, TSPAN18, TSPYL2, TTC27, TXK, TXN, UBASH3A, URGCP, USP36, VNN1, VSIG1, WDCP, YIF1A, ZAP70, ZBTB4, ZC3H12D, ZNF202, ZNF275, ZNF337, ZNF439, ZNF48, ZNF600, ZNF608

Column: medi-104-e45525-s001.xls-Table_S6-Supplementary_Table_6_DEGs_in_SLE
Genes (402): ABCA1, ABCA13, ABCB1, ABLIM1, ABLIM3, ACOT9, ACP5, ADARB1, ADGRG1, ADM, AFF3, AIM2, AKAP19, AKR1C3, ALPK1, ANG, ANKRD22, ANXA2R, ANXA3, AQP10, ARG1, ASGR2, ATM, ATP1B2, ATP6V0E2, ATP8B4, AUTS2, AXIN2, AZU1, BATF2, BCL11A, BLK, BLVRA, BNIP2, BPI, BRSK1, BST1, BST2, C10orf105, C1QB, C3AR1, C4orf33, CACNA1I, CAMP, CARD16, CASP5, CCL2, CCL8, CCNB2, CCR1, CD14, CD163, CD19, CD1C, CD247, CD300C, CD38, CD40LG, CD6, CD72, CD79A, CD79B, CDC20, CDC45, CDKN1A, CEACAM1, CEACAM6, CEACAM8, CES1, CFAP410, CHMP5, CISH, CKAP4, CLEC12A, CLEC1B, CLEC4D, CLEC5A, CLIC3, CMPK2, CMTR1, CNTNAP2, COBLL1, COL17A1, COLQ, CRIP2, CSRNP1, CTNNAL1, CTSG, CXCL10, CXCR5, CXCR6, CXXC5, CYBB, CYFIP1, CYSTM1, D2HGDH, DBNDD1, DDIT3, DDX60, DDX60L, DEFA4, DHRS9, DHX58, DRAP1, DTX3L, DYNLT1, DYRK2, EBF1, ECHDC3, EIF2AK2, EIF4B, ELANE, EPB41L3, EPSTI1, ERLIN1, F5, FAM13A, FAM43A, FAM8A1, FBL, FBLN1, FBXO6, FCER1A, FCER2, FCGR1A, FCMR, FCRL2, FCRLA, FFAR2, FKBP5, FPR1, FUT4, GADD45B, GALM, GASK1B, GBP1, GBP5, GINS2, GLDC, GNA15, GNG7, GNLY, GOLGA8B, GPR162, GPR183, GRN, GSN, GZMK, H1-0, H2AC20, H2AJ, H2BC4, H2BC5, H2BC6, HBQ1, HDC, HELZ2, HERC5, HERC6, HES4, HESX1, HK3, HLA-DOA, HLA-DOB, HLA-DPB1, HLA-DQA1, HLA-DQA2, HLX, HNRNPA1, HNRNPDL, HOPX, HP, HSH2D, ID3, IFI16, IFI27, IFI30, IFI35, IFI44, IFI44L, IFI6, IFIH1, IFIT1, IFIT2, IFIT3, IFIT5, IFITM1, IFITM3, IL11RA, IL1RN, IL2RB, IL7R, IRAK3, IRF7, IRF9, ISG15, ISG20, ITPK1, ITPR3, JAK2, JUP, KCNJ15, KIR2DL3, KLF12, KLF13, KLHDC8B, KLHL3, KLRB1, KLRC3, KLRF1, KLRG1, KRT72, KRT73, LAMA5, LAP3, LCN2, LGALS3BP, LGALS9, LGALS9B, LHFPL2, LIN7A, LMNB1, LMO2, LTB4R, LTBR, LTF, LY6E, LY96, MAFB, MARCKS, MATK, MAZ, MCEMP1, MCTP1, MDC1, MEF2D, MFHAS1, MGST1, MMP8, MOV10, MPO, MPZL1, MS4A1, MS4A3, MT1A, MT1E, MT1F, MT2A, MTF1, MX1, MX2, MXD4, MYB, MYD88, NADK, NBPF10, NBPF9, NCALD, NCAPG, NCOA7, NCR3, NEXN, NFIL3, NIBAN3, NOD2, NSG1, NT5C3A, NTNG2, NUSAP1, OAS1, OAS2, OAS3, OASL, OLFM4, OLR1, OSBPL10, OSCAR, OTOF, P2RY10, PARP10, PARP12, PARP14, PARP9, PASK, PDE9A, PDZD4, PHF11, PIK3AP1, PLEKHA1, PLEKHF1, PLSCR1, PNPLA7, PPP1R13B, PRAG1, PRTN3, PSTPIP2, PTGDR, PTGDS, PVRIG, REC8, RETN, RGL1, RGL4, RIGI, RIN2, RNASE2, RNASE3, RNF213, RPL5, RPS23, RRAGD, RSAD2, RTP4, S100A6, S1PR5, SAMD9, SAMD9L, SAP25, SAP30, SAT1, SCD, SCO2, SEPTIN4, SERPING1, SGSM2, SH2D1B, SHISA5, SIAH2, SIGLEC1, SIGLEC10, SIGLEC14, SIGLEC5, SLC22A16, SLC26A8, SLC2A5, SLPI, SMCHD1, SMIM24, SNTB1, SOCS1, SORT1, SP110, SPATS2L, SPOCK2, SPTLC2, SQOR, SRBD1, SRSF5, STARD8, STAT1, STAT2, STIP1, STMN3, STOM, SYTL2, TAGAP, TAGLN, TAP1, TAP2, TCN1, TCN2, TDRD7, TENT5A, TIMM10, TLR2, TMCC2, TMEM121B, TMEM140, TMEM204, TNFAIP6, TNFRSF25, TNFSF10, TNFSF13B, TOP2A, TOR1B, TPM2, TRABD2A, TRAF5, TRAFD1, TRIM21, TRIM22, TRIM25, TRIM5, TRIM6, TSPAN13, TXNDC12, TYMP, TYMS, UBE2L6, UHRF1, UNC93B1, USP18, VCAN, VNN1, VPREB3, XAF1, ZBP1, ZFP90, ZNF329, ZNF684, ZNFX1, ZSCAN18

Column: medi-104-e45525-s001.xls-Table_S8-Supplementary_Table_8_Univariate_logistic_regression_analysis_of_the_hub_genes
Genes (5): C3AR1, ELANE, IFI27, IFITM3, SH2D1B
